Paper: PMC6609682
Source: Rummagene, which extracts columns of genes from supplementary tables. Genes are given as human symbols even where the study used another organism, and not in the table's order.

Column: 41419_2019_Article_1750.nxml--Unnamed_0
Caption: the primary antibody. After TBST washed three times, the transferred membranes were incubated with **1**  The primers used for qRT-PCR reactionsIFITM3FGF1FGF2FibronectinMMP2MMP9α-SMACollagen1A2PAI-1SnailCTGFPTHrPβ-actin
Genes (7): CCN2, FGF1, FGF2, IFITM3, MMP2, MMP9, SERPINE1
